Source: Rummagene, which extracts columns of genes from supplementary tables. Genes are given as human symbols even where the study used another organism, and not in the table's order.

Genes (90): LY6E GZMA PLAAT4 FOS RGS1 CCL4L2 PRF1 NR4A2 RPL22 C1orf56 RUNX3 HSP90AB1 GNLY NFKBIA PRDM1 CD3G JUNB DUSP2 RPL5 BTG1 RAC2 UBB PSME1 SRGN RPS28 CD69 RPL37 CD74 TXNIP HLA-A HNRNPM RPL27A ZFP36L2 RPL35 RPLP1 RPL34 TNFAIP3 RPL32 RPS21 CCL5 S100A10 SERF2 ATP5MG SH3BGRL3 TRAF3IP3 CXCR4 GZMB SRSF7 RPS29 HSP90AA1 CCL3 LAG3 BIRC3 RPS8 RPL14 GIMAP4 DUSP4 JUND UBC IFITM1 GZMM SH2D1A RPS24 GAPDH CST7 RPL36 PFN1 RPL3 S100A4 LTB JUN PPIA CCL4 DDX5 CD2 PTMS RPL26 BHLHE40 APOBEC3G DNAJA1 RPS18 TMA7 RPL38 RPL39 PNRC1 ARPC1B CD99 SAT1 IFNG CRIP1
Column: jciinsight-9-173489-s203.xlsx-Figure_3B-gene_name

Paper: PMC11530129
